Paper: PMC4580363
Source: Rummagene, which extracts columns of genes from supplementary tables. Genes are given as human symbols even where the study used another organism, and not in the table's order.

Column: 13073_2015_219_MOESM12_ESM.xls-Plan1-Unnamed_2
Genes (374): ABCC4, ABCC8, ACACA, ADAMTS20, ADCY8, ADGRB3, AFF1, AFF3, AK5, AKR1B1, AKT3, AMER1, ANPEP, ANTXR1, AP5M1, APC, AR, ARFGEF1, ARHGAP25, ARID1A, ARID2, ARNT, ARNT2, ASAP1, ASXL1, ATAD2, ATL2, ATM, ATP8A1, ATRX, ATXN1, AZI2, BCL9, BMP2K, BRWD1, BTK, BTNL8, CACNA1H, CACNA1I, CASD1, CASP8, CBS, CCAR1, CDH1, CDH10, CDH12, CDH2, CDH20, CDH5, CDH8, CDK12, CDKN2A, CENPF, CEP295, CHD3, CHEK2, CIC, CLSTN1, CLSTN2, CNBD1, CNTNAP2, CNTNAP5, COL12A1, COL1A1, COL1A2, COL22A1, COL27A1, COL6A6, CORIN, CREBBP, CSMD3, CTNNA1, CTNNA2, CYLD, DCAF12L2, DCC, DDT, DICER1, DLEC1, DNHD1, DOCK3, DPYD, DST, EIF3D, EP300, EPHA3, EPHB1, EPHB4, EPN1, EPN3, EPPK1, ERBB2, ERBB3, ERBB4, ERCC3, ERCC4, ERCC5, ESR1, ETV1, EVPL, F8, FAM135B, FANCA, FAT1, FAT2, FAT3, FAT4, FBN2, FER, FGFR3, FGFR4, FLT1, FLT3, FLT4, FN1, FOXP1, FRMD3, FRY, FSIP2, FYCO1, GLMN, GRM8, GTPBP2, HELLS, HERC2, HIVEP2, HLA-A, HLA-C, HNF1B, HPS4, HRAS, HS3ST3A1, HSP90AA1, HSPA1L, HSPA6, HTT, IDS, IGF1R, IGF2BP1, IGF2BP2, IGF2R, IKBKB, INSL6, IRX1, ITGA10, ITGAV, ITGB3, ITIH4, ITPRID1, JAK2, JAK3, JMJD1C, JPH1, KAT6A, KCNN3, KIAA0513, KIF4B, KIF6, KIT, KLF5, KLHDC7B, KLHL10, KNTC1, KRT83, KRT85, KRTAP4-11, KRTAP4-9, LAMA1, LGI2, LILRA1, LILRA5, LILRB1, LILRB2, LIPG, LRIF1, LRP1B, LRRFIP1, LRRK2, MACF1, MAP1LC3B, MAVS, MBD1, MEFV, MIA3, MLLT10, MMAB, MMP15, MN1, MTMR10, MTOR, MTR, MYH1, MYH11, MYO1C, MYO1F, NALCN, NAV3, NCOA1, NEURL4, NF1, NFE2L2, NIN, NLRP1, NLRP2, NOTCH1, NOTCH2, NOTCH3, NRK, NRXN2, NSD1, NSD2, NSUN5, NTRK1, NTRK3, NUMA1, NUP214, OFD1, OR8K5, PABPC5, PALB2, PARP1, PARP14, PASD1, PBRM1, PCDH15, PCDHA1, PCDHA10, PCDHA12, PCDHA3, PCDHA6, PCDHA8, PCDHGB1, PDE4DIP, PDGFRA, PER1, PEX6, PGAP3, PIK3C2B, PIK3CA, PIK3CD, PIK3CG, PIP5K1B, PKHD1, PKHD1L1, PKP4, PLEC, PLEKHG5, PLXNA3, PM20D1, POC5, POT1, POU4F3, PPP1R9A, PRAG1, PRDM9, PRKDC, PROC, PRR12, PTCH1, PTEN, PTPRD, PTPRT, RAD50, RALGDS, RAPSN, RASA1, RASA2, RBM20, RBM26, RECQL4, RET, REV3L, RIF1, RIMS2, RIPK4, RNASEL, RNF213, RNPEPL1, ROS1, RUFY3, RUNX1T1, RYR2, SAXO6, SCEL, SCN1A, SCN2A, SCN5A, SDHA, SEMA3E, SETD2, SH2D1A, SI, SIDT2, SIPA1, SLC16A3, SMAD4, SMARCA4, SPTAN1, SRP14, STARD7, STK32B, STK36, SYNE1, SYNE2, SYNGAP1, TAB3, TAF1, TAF1L, TAS2R19, TBX22, TEAD2, TEX15, TGFBR2, THEMIS2, THSD7A, TMCC2, TMEM200C, TMEM232, TNKS, TP53, TP63, TPR, TRIP11, TRRAP, TSGA13, UBR5, UNC5D, USH2A, USP15, USP9X, VANGL1, VAV3, VPS35L, VWA8, WAPL, WRN, XKR5, XRN1, YTHDC1, ZFHX3, ZFHX4, ZNF160, ZNF169, ZNF189, ZNF211, ZNF229, ZNF266, ZNF30, ZNF318, ZNF33A, ZNF343, ZNF354A, ZNF37A, ZNF407, ZNF419, ZNF440, ZNF473, ZNF492, ZNF521, ZNF543, ZNF546, ZNF567, ZNF568, ZNF585A, ZNF587, ZNF594, ZNF607, ZNF660, ZNF671, ZNF709, ZNF780A, ZNF804B, ZNF846, ZSWIM5

Column: 13073_2015_219_MOESM2_ESM.xlsx-Sheet1-Unnamed_2
Genes (462): AARS1, ABAT, ABCC4, ABCC9, ABL2, ACACA, ADAMTS20, ADCY8, ADGRB3, ADGRL3, ADPRHL1, AFF1, AFF3, AK5, AKAP9, AKT2, AKT3, ALK, AMER1, ANPEP, AP5M1, APC, AR, ARFGEF1, ARHGAP25, ARID1A, ARID2, ARNT, ARSD, ASAP1, ASCL1, ASXL1, ATL2, ATM, ATP8A1, ATR, ATRX, AURKB, AURKC, AXL, AZI2, BCL11A, BCL9, BLM, BLNK, BNC2, BRAF, BRIP1, BRWD1, BTK, BTNL8, BUB1B, CACNA1H, CARD11, CASD1, CASP8, CBS, CCAR1, CCDC38, CD163, CDH1, CDH10, CDH11, CDH12, CDH2, CDH20, CDH5, CDH8, CDK12, CDK4, CDK8, CDKN2A, CENPF, CEP295, CHD3, CHEK2, CHSY3, CIC, CKLF, CLSTN2, CNBD1, CNTLN, CNTNAP2, CNTNAP5, COL12A1, COL1A1, COL1A2, COL22A1, COL27A1, COL6A6, CORIN, CREBBP, CSMD3, CTNNA1, CTNNA2, CYLD, CYP2C19, DCAF12L2, DCAF4L2, DCC, DDR2, DDT, DICER1, DLEC1, DNHD1, DNMT3A, DOCK3, DPYD, DRD1, DST, DTWD1, EGFR, EIF2S2, EIF3D, EP300, EP400, EPHA3, EPHA7, EPHB1, EPHB4, EPHB6, EPN1, ERBB2, ERBB3, ERBB4, ERCC3, ERCC4, ERCC5, ESR1, ETV1, EVPL, F8, FAM135B, FANCA, FAT1, FAT2, FAT3, FAT4, FBN2, FBXL5, FBXW7, FER, FGFR1, FGFR2, FGFR3, FGFR4, FLT1, FLT3, FLT4, FN1, FOCAD, FOXP1, FRMD3, FRY, FSIP2, GABRG2, GATA3, GCA, GGCT, GIN1, GLMN, GLP2R, GNAS, GRM8, GTPBP2, GUCY1A2, HAVCR2, HDAC6, HELLS, HERC2, HIVEP2, HLA-A, HNF1B, HOXD10, HPS4, HRAS, HS3ST2, HSP90AA1, HSP90AB1, HSPA1L, HTT, IDS, IGF1R, IGF2BP1, IGF2BP2, IGF2R, IGFBPL1, IKBKB, IMPA1, IRX1, ITGA10, ITGAV, ITGB3, ITGB7, ITIH4, ITPRID1, JAK1, JAK2, JAK3, JMJD1C, JPH1, KAT6A, KAT6B, KCTD16, KDM6A, KDR, KEAP1, KIAA0513, KIF20A, KIF4B, KIF6, KIT, KLHDC7B, KLHL10, KLHL4, KNTC1, KRAS, KRT83, KRTAP4-5, LAMA1, LGI2, LGSN, LIFR, LILRB1, LIPG, LRFN5, LRP1B, LRRFIP1, LRRK2, LRRTM1, LTK, MACF1, MAFB, MAGEC1, MAP1LC3B, MAP2K1, MAP2K2, MAP3K7, MAPK1, MAPK8, MARK1, MARK4, MAVS, MBD1, MED1, MEFV, MFN1, MITF, MLH1, MLLT10, MMP15, MN1, MTMR10, MTOR, MTR, MTRR, MTX2, MYC, MYCN, MYH11, MYH2, MYH9, MYO1F, NALCN, NANP, NAV3, NCOA1, NEURL4, NF1, NF2, NFE2L2, NHLRC1, NIN, NLRP1, NLRP2, NLRP4, NMI, NOTCH1, NOTCH2, NOTCH3, NRAS, NRK, NRXN2, NRXN3, NSD1, NSD2, NSUN2, NSUN5, NTRK1, NTRK3, NUMA1, NUP188, NUP214, NUP98, OFD1, OR8K5, PABPC5, PAFAH1B1, PALB2, PARP1, PARP14, PASD1, PATZ1, PAX3, PAX5, PBRM1, PCDH15, PCDH17, PCDHA11, PCED1A, PDE4DIP, PDGFRA, PER1, PEX6, PHF6, PHF8, PHOX2B, PI15, PIK3AP1, PIK3C2B, PIK3CA, PIK3CB, PIK3CD, PIK3CG, PIK3R1, PIK3R2, PIP5K1B, PKHD1, PKHD1L1, PKP4, PLCG1, PLCG2, PLEC, PLEKHG5, PLXNA3, PM20D1, POC5, POT1, POU4F3, PPP1R9A, PPP2R1A, PRAG1, PRDM9, PRKDC, PRR12, PSIP1, PTCH1, PTEN, PTPRD, PTPRT, RAD50, RALGDS, RAPSN, RASA1, RASA2, RB1, RBM20, RBM26, RECQL4, RET, REV3L, RHBDD1, RIF1, RIMBP2, RIMS2, RIPK4, RNASEL, RNF213, RNF40, RNPEPL1, ROS1, RPA4, RPS6KA2, RUFY3, RUNX1T1, RYR2, SAMD9, SAXO6, SCEL, SCN1A, SDHA, SEMA3E, SERPINB4, SERPINF1, SETD2, SH2D1A, SHB, SI, SIAH1, SIDT2, SIPA1, SLC16A3, SMAD2, SMAD4, SMARCA4, SOX2, SPTAN1, STARD7, STK32B, STK36, STXBP5, SYNE1, SYNE2, SYNJ2BP, TAB3, TAF1, TAF1L, TAS2R19, TBX22, TEAD2, TEX15, TFIP11, TGFBR2, THAP7, THBS1, THEMIS2, THSD7A, TLR4, TMCC2, TMEM200C, TMEM232, TNKS, TOPAZ1, TP53, TP63, TPR, TRIM13, TRIM24, TRIP11, TRRAP, TSGA13, UBR5, UNC5D, USH2A, USP15, USP9X, VANGL1, VAV3, VPS35L, VPS50, VWA8, WAPL, WIPF2, WNT2B, WRN, XKR5, XRN1, YIPF5, YTHDC1, ZC3H12C, ZFHX4, ZNF318, ZNF37A, ZNF407, ZNF473, ZNF521, ZNF527, ZNF548, ZNF568, ZNF672, ZNF804B, ZSWIM5

Column: 13073_2015_219_MOESM9_ESM.xlsx-Recurrently_Amplified_Regions-Unnamed_5
Genes (11): AKT1, BCL2, CARD11, EGFR, ERBB2, FGFR3, FLT3, GNAS, H3-3A, KLF4, KRAS

Column: 13073_2015_219_MOESM6_ESM.xlsx-Plan1-Unnamed_1
Genes (28): ACACA, AKAP9, ARSD, CASP8, CDKN2A, CEP295, COL27A1, COL6A6, CORIN, CTNNA2, DOCK3, DTWD1, FAT1, FSIP2, HDAC6, HERC2, KNTC1, MAP1LC3B, NOTCH1, PLEC, PRR12, PTCH1, RAPSN, REV3L, SYNE2, TGFBR2, TP53, ZNF37A

Column: 13073_2015_219_MOESM4_ESM.xls-Plan1-Unnamed_2
Genes (699): ABAT, ABCC4, ABCC6, ABHD17A, ABTB2, ACACA, ACOT6, ACTG1, ADAMTS1, ADAMTS20, ADAMTS3, ADGRA3, ADGRV1, ADPRHL1, ADRA2B, AGAP1, AGXT2, AHNAK2, AJUBA, AK5, AKAP9, ALDH1L1, ANKRD11, ANKRD13A, ANKRD24, ANKRD36, ANO4, ANPEP, AQP7, ARFGEF1, ARFRP1, ARG2, ARHGAP25, ARHGAP45, ARHGAP5, ARHGEF1, ARMC8, ARSD, ASCL1, ASIC4, ASPM, ASPN, ASRGL1, ASXL3, ATAD3B, ATF7IP, ATL2, ATP1A2, ATP6V1A, ATP8A1, ATRX, AZI2, B4GALT3, B9D1, BCL9L, BCLAF1, BEST1, BIRC6, BMP2K, BNC2, BRWD1, C17orf107, C19orf67, C1orf141, CACNA1B, CACNA1H, CACNG5, CAGE1, CALU, CAMSAP3, CAMTA1, CAMTA2, CAP1, CASD1, CASK, CASP8, CASP8AP2, CBS, CCAR1, CCDC138, CCDC178, CCNB3, CCNL2, CCNT2, CD163, CD163L1, CD1D, CD34, CD99L2, CDC27, CDH10, CDH19, CDH2, CDH23, CDKN2A, CEACAM1, CEACAM5, CELSR2, CEMIP2, CENPF, CEP295, CFAP298, CFAP44, CFAP53, CFAP69, CHAF1A, CHD3, CHL1, CHRND, CHSY3, CKLF, CLCA4, CLNK, CLTCL1, CNBD1, CNGB1, CNKSR1, CNTLN, CNTN5, CNTN6, CNTNAP2, CNTNAP5, COL12A1, COL26A1, COL27A1, COL6A6, COPS4, COQ6, CORIN, CPLANE1, CRB1, CROCC, CS, CSKMT, CSMD1, CSMD3, CSNK1G3, CSNK2A1, CSNK2A2, CTBP2, CTNNA2, CTNND2, CTTNBP2, CTU2, CUL3, CUX1, CX3CR1, CYP2A6, CYP2J2, CYP3A43, DAZAP2, DCC, DCT, DDR2, DDT, DDX11, DIP2A, DLEC1, DMD, DMXL1, DNA2, DNAH8, DNAI7, DNAJC13, DNHD1, DOCK10, DOCK3, DRC8, DRD1, DTWD1, EDC4, EGFR, EHBP1, EIF3D, EIF4G2, EMCN, ENTPD6, EPN1, EPS8L1, ERICH1, ERICH6B, ERMAP, ETAA1, EVPL, EZH2, EZHIP, F10, F13A1, F8, FAM163A, FAM178B, FAN1, FANCL, FAT1, FAT3, FBN2, FBP1, FBXL5, FBXO41, FBXW10B, FCGBP, FCRLB, FEM1A, FER, FKBP9, FLG, FNBP4, FOXD1, FRAS1, FREM3, FRG1, FSIP2, FUT9, FYB1, GABRG2, GARIN4, GAS6, GCA, GCNT4, GFOD2, GGCT, GIGYF1, GIN1, GLG1, GLMN, GLP2R, GLRB, GNAZ, GOLGA6L10, GON4L, GPR137C, GPRASP2, GREB1, GRIK3, GRM3, GSG1, GSTCD, GTPBP2, GUCY2C, HAS2, HAVCR2, HDAC6, HEATR3, HERC2, HFE, HHLA2, HIVEP2, HLA-A, HLA-C, HNF1B, HNRNPCL1, HOATZ, HOMEZ, HOXD10, HP, HRC, HS3ST2, HSPA1L, HSPA4L, HSPD1, HYDIN, ICA1, IDE, IDS, IL17D, IMPA1, INO80, INSYN2B, IRF5, IRX1, ITGAL, ITGB7, ITIH4, ITPRID1, JAG2, JCAD, JMJD1C, JPH1, JUN, KCNG4, KCNH6, KCNJ12, KCNMB1, KCNS3, KCNV1, KCTD16, KDM6B, KIAA0513, KIF12, KIF20A, KIF6, KIR2DL5A, KIR2DS1, KIR3DS1, KLF12, KLHDC7B, KLHL10, KLHL4, KLHL8, KMT2C, KMT2E, KNTC1, KRT3, KRT5, KRT6A, KRTAP1-5, KRTAP10-2, KRTAP4-3, KRTAP4-8, KRTAP5-4, LAMA1, LCE4A, LGALS2, LGI2, LGMN, LGSN, LIMK1, LIPG, LIPN, LRBA, LRP1B, LRR1, LRRC37A2, LRRFIP1, LRRK2, LYZL2, MACF1, MACROH2A2, MAGEB4, MAGEC1, MAGEF1, MAML3, MAP1LC3B, MAP3K4, MAP3K7, MAP4K1, MAP9, MAPK15, MASP1, MEMO1, MGAM, MIA2, MICAL3, MIDEAS, MOGAT1, MRPS28, MTHFD1L, MTMR10, MTMR6, MTR, MTX2, MUC17, MUC2, MXD4, MYH2, MYH7, MYH9, MYLK3, MYO18B, MYO1C, MYO1F, NANP, NAPG, NBEA, NBPF1, NBPF10, NBPF9, NCOA7, NCOR1, NDUFV1, NEDD9, NEFH, NELFB, NELFE, NEURL4, NEUROG1, NF1, NHLRC1, NINJ2, NLRP6, NMI, NOS2, NOTCH1, NOTCH4, NRK, NRXN1, NSUN2, NSUN5, NUDT16, NUDT5, NUP188, OBSCN, OCA2, ODF1, OFD1, OR10AG1, OR13F1, OR1G1, OR2A1, OR2J3, OR2M4, OR2T2, OR4C3, OR4C45, OR4D5, OR4L1, OR56B4, OR5H1, OR6C70, OR6C75, OR8K5, OR8U1, OR8U8, OVGP1, OXCT1, PABIR3, PABPC3, PABPC5, PAFAH1B1, PANK3, PAPSS2, PARP14, PARP9, PARS2, PASD1, PATL1, PATZ1, PAX8, PAXBP1, PCDH12, PCDH17, PCDHA11, PCDHA3, PCDHA4, PCDHB10, PCDHB16, PCDHB6, PCDHGA11, PCDHGA7, PCED1A, PCK1, PCLO, PCNT, PCNX2, PCSK5, PDE1C, PDE4DIP, PEX6, PHF6, PHF8, PI15, PIDD1, PIEZO2, PIGT, PIP5K1B, PKD1L2, PKHD1L1, PLBD1, PLCG2, PLEC, PLIN4, PLXDC2, PLXNA3, PM20D1, POC5, POLR2B, POLR3B, PON3, POU4F2, POU4F3, PPM1E, PRAMEF10, PRDM10, PRDM15, PRDM9, PRG4, PRKD2, PRKRA, PRR12, PRSS1, PRSS3, PRUNE2, PRX, PTCH1, PTCHD4, PUM2, QRICH2, RAB13, RAB40B, RABL2A, RAET1E, RALGAPA2, RAPSN, RASA2, RASGRF2, RASGRP1, RASIP1, RASSF4, RBM20, RBM26, RBMX, RELN, REV1, REV3L, RFPL2, RGPD3, RHBDD1, RHBDF2, RIF1, RIPK2, RIPOR1, RLIM, RMDN2, RNASE6, RNF167, RNF40, RNPEPL1, RP1L1, RPA4, RPGRIP1, RPL14, RPL18, RPL29, RPTN, RUFY3, RUFY4, RYR2, SACS, SAMD9L, SART1, SAXO6, SCN1A, SEC22B, SELPLG, SETD2, SHANK2, SHB, SHROOM4, SIAH1, SIGLEC10, SIPA1, SIRPA, SIRPB1, SKA3, SLC12A1, SLC12A6, SLC16A3, SLC20A1, SLC25A5, SLC26A4, SLC2A12, SLC34A1, SLC35G5, SLC35G6, SLC38A1, SLC39A5, SLC6A17, SLC8A2, SLTM, SMARCAD1, SMC6, SMCHD1, SMURF2, SON, SOS1, SP140, SPACA3, SPAG8, SPG11, SPIB, SPTA1, SPTAN1, SRRM1, SRRT, STARD7, STARD9, STK32B, STON1, STXBP5, SYNE2, SYNE3, SYNJ2BP, SYTL4, TAB3, TACC1, TAF7L, TARS1, TAS2R30, TAS2R31, TAS2R43, TBC1D22B, TBX1, TBX5, TCHH, TCP11, TDG, TEAD2, TEAD4, TESPA1, TEX13A, TFIP11, TGFBR2, THEMIS2, THSD1, THSD7A, TIGD4, TMCC2, TMEM106B, TMEM182, TMEM200C, TMEM232, TMEM37, TNKS, TOPAZ1, TP53, TP53TG5, TPTE2, TREML2, TRIM13, TRIM38, TRIOBP, TRPC4, TSGA13, TTN, TULP4, TXNDC16, UGT3A2, UNC45B, UNC5D, USO1, USP10, USP15, USP6, VANGL1, VAV3, VPS13C, VPS35L, VPS50, VWA2, VWA5B1, VWA8, WAPL, WDFY1, WDFY4, WDR64, WDR87, WEE2, WIPF2, WNT2B, WWP2, XIRP2, XKR5, XPC, XRN1, YEATS2, YES1, YIPF5, YTHDC1, ZAN, ZBTB33, ZBTB34, ZC3H11A, ZC3H12C, ZCWPW1, ZFAT, ZFHX4, ZFP36L2, ZGRF1, ZNF10, ZNF2, ZNF208, ZNF223, ZNF318, ZNF37A, ZNF407, ZNF417, ZNF431, ZNF48, ZNF503, ZNF527, ZNF548, ZNF568, ZNF595, ZNF626, ZNF672, ZNF676, ZNF709, ZNF713, ZNF717, ZNF735, ZNF750, ZNF780A, ZNF793, ZNF799, ZNF83, ZNF831, ZNF845, ZNF880, ZSWIM5
